Paper: PMC4693440
Source: Rummagene, which extracts columns of genes from supplementary tables. Genes are given as human symbols even where the study used another organism, and not in the table's order.

Column: 13041_2015_180_MOESM3_ESM.xlsx-Sheet1-Unnamed_2
Genes (11): ALOX15B, ATRX, CACNA1G, CDCA7L, CORO6, CXCR3, INTS5, RNF213, SLC15A1, SUPV3L1, TNRC6C
